Paper: PMC11032388
Source: Rummagene, which extracts columns of genes from supplementary tables. Genes are given as human symbols even where the study used another organism, and not in the table's order.

Column: 41598_2024_59312_MOESM2_ESM.xlsx-S6-Table_S6_Downregulated_tumor_suppressors_with_hypermethylated_promoters; 41598_2024_59312_MOESM2_ESM.xlsx-S6-Unnamed_1
Genes (10): PRKAA2, ERBB4, ZFP82, CADM3, NTRK3, ZNF382, PEG3, CADM2, PTCH2, CXCL12

Column: 41598_2024_59312_MOESM2_ESM.xlsx-S13-Unnamed_1
Genes (42): ATP9B, MUSTN1, ARNT2, SYNGR3, CD70, ZFR2, PIGR, PAX8, NEFH, RNF212, ELAPOR1, HSD17B3, ATP13A5, JAKMIP2, MAGEA10, MAJIN, UPK1B, SMC1B, ZNF541, TFAP2B, CASP14, TSPAN18, KLHL35, TCP11, PADI3, GPAT2, PTPRQ, KCNS1, ARHGEF33, UGT1A8, PCDHGB1, SAP25, TAF7L, LRRC38, TYMS, ADCYAP1, TDRD9, YBX2, HOATZ, SLC6A20, PRSS21, CPXM2
